Source: Rummagene, which extracts columns of genes from supplementary tables. Genes are given as human symbols even where the study used another organism, and not in the table's order.

Genes (5): LIPH, THPO, MLC1, FUT1, SLC7A4
Column: sensors-21-06356.nxml--Label
Caption: Step4: The data given by experts is de-fuzzed. The corresponding value is given in **Table 1**  Linguistic term set and their corresponding valuesALVLMLMMHHVHAH

Paper: PMC8512030
